Paper: PMC10656821
Gene lists read by software from the paper's tables and supplementary files (Rummagene). Names were converted to human gene symbols, whatever the organism studied; row order is not kept.

Column: 13073_2023_1236_MOESM2_ESM.xlsx-Table_S3-Unnamed_3
Caption: The curated data compendium included a combined total of **2**  Additional file 2: Table S1. Details of all curated head and neck cancer gene expression studies. Table S2. HNC patients within the Stanford bulk RNA-Seq dataset (Bulk RNA-sequencing of flow sorted-cells). Table S3. Antibodies used for flow cytometry. Table S4. Survival and LNM-associated genes. Table S5. Genes associated with cancer grade based on a meta-analysis. Table S6. Top 10 gene sets that most significantly overlapped with each prognostic gene signature
Genes (5): CD19, CD68, FAP, PECAM1, PTPRC

Column: 13073_2023_1236_MOESM2_ESM.xlsx-Table_S4-Unnamed_1
Genes (1948): A2ML1, AACS, AAGAB, ABCA12, ABCA3, ABCB1, ABCB7, ABCF1, ABCG4, ABHD17C, ABHD5, ABI2, ABL2, ABLIM1, ABTB2, ABTB3, ACAA1, ACAD8, ACER1, ACER3, ACLY, ACOT11, ACOT9, ACSF3, ACSL3, ACTL6A, ACTN1, ADA, ADAM17, ADAM19, ADAM2, ADAMDEC1, ADAMTSL4, ADAP2, ADAT1, ADD2, ADD3, ADI1, ADIRF, ADK, ADM, ADRA1B, ADSL, AEBP1, AFAP1, AFM, AGPAT3, AGPAT4, AGPS, AGTRAP, AHCYL2, AHSA1, AIF1L, AIG1, AIMP2, AKAP12, AKAP8, AKNA, AKR1A1, AKT3, ALCAM, ALDH1B1, ALDH2, ALDH4A1, ALDH7A1, ALG11, ALG2, ALG5, ALG6, ALMS1, ALOX12, ALOX12B, ALOXE3, ALS2CL, ALX1, AMER1, AMIGO2, AMMECR1L, AMOTL1, AMPD3, ANAPC5, ANAPC7, ANGEL1, ANK3, ANKRA2, ANKRD22, ANKRD29, ANKRD35, ANO1, ANO10, ANO6, ANP32B, ANP32E, ANXA1, ANXA2, ANXA3, ANXA5, AP1B1, AP3M2, AP4E1, APBB2, APCDD1L, APH1A, APOE, APP, AQP1, ARAP2, AREG, ARG1, ARHGAP15, ARHGAP29, ARHGAP30, ARHGAP32, ARHGAP9, ARHGEF12, ARHGEF17, ARHGEF28, ARHGEF3, ARHGEF37, ARHGEF40, ARL8A, ARRDC5, ART4, ASAH1, ASAP1, ASAP2, ASAP3, ASNS, ASPH, ASPM, ASXL1, ATAD2, ATAD5, ATF6, ATG4D, ATG9B, ATMIN, ATOSA, ATP10B, ATP2A3, ATP6V0E1, ATP6V1C1, ATP6V1D, ATXN3, AUP1, AURKA, AURKB, AXL, AZIN1, B4GALNT1, B4GALNT3, B4GALT3, BACE2, BACH2, BASP1, BATF, BBOX1, BBS1, BBS12, BBX, BCAP31, BCAR3, BCAS4, BCL11A, BCL2, BCL9L, BCO2, BCORL1, BDH1, BDKRB2, BEX4, BFAR, BGN, BICD1, BICDL2, BIN2, BIRC5, BLK, BLM, BLNK, BMF, BMS1, BNIP3, BNIPL, BOD1, BOK, BPIFC, BRD8, BRME1, BSPRY, BTBD3, BTG3, BTLA, BTN2A2, BTNL2, BUB1, BUB1B, C11orf96, C15orf62, C17orf67, C1GALT1, C1QTNF6, C1orf116, C1orf21, C20orf202, C21orf91, C2CD5, C3orf52, C3orf80, C5orf15, C5orf34, C5orf46, C6orf132, C7orf25, C7orf57, C8orf33, C8orf76, C9orf153, C9orf43, CA2, CABS1, CACNA1F, CADM4, CALCA, CALCRL, CALML3, CALML5, CALU, CAMK2N1, CAPNS2, CARD6, CARD8, CARHSP1, CARS2, CASP4, CASP8AP2, CAV1, CAV2, CAVIN1, CBLN3, CBY2, CCBE1, CCDC127, CCDC146, CCDC169, CCDC28A, CCDC3, CCDC43, CCDC59, CCDC88C, CCDC97, CCL20, CCN2, CCNB2, CCND1, CCND3, CCP110, CCR7, CCT3, CCT4, CD177, CD19, CD2, CD247, CD27, CD276, CD36, CD37, CD3D, CD3E, CD3G, CD5, CD52, CD55, CD59, CD6, CD7, CD72, CD79A, CD83, CDA, CDC25C, CDC27, CDC42EP3, CDCA3, CDCA5, CDH6, CDK1, CDK20, CDK5R1, CDK8, CDKN1A, CDKN1B, CDKN2A, CDR2L, CDSN, CDT1, CEACAM1, CEACAM19, CEACAM21, CEACAM5, CEACAM6, CEACAM7, CEBPA, CEBPB, CEMIP, CEMIP2, CENPC, CENPF, CENPH, CENPK, CENPW, CEP120, CEP128, CEP78, CERS2, CERS3, CERS4, CES2, CES4A, CFAP20, CFAP263, CFDP1, CFHR2, CFP, CGA, CGNL1, CHAF1A, CHCHD2, CHCHD6, CHD1L, CHEK2, CHGB, CHKA, CHLSN, CHMP2A, CHMP7, CHP1, CHPF2, CHRNA5, CHST11, CHST15, CHSY1, CIDEB, CIMIP2C, CIRBP, CIT, CKAP5, CKS2, CLCN3, CLDN17, CLEC10A, CLEC2D, CLIC3, CLNK, CLPX, CLTB, CMC2, CMPK1, CMTM7, CMTR2, CNEP1R1, CNFN, CNIH4, CNNM2, CNNM3, CNOT12, CNR2, CNTD1, CNTN1, CNTRL, COL11A1, COL22A1, COL25A1, COL27A1, COL28A1, COLGALT1, COPB1, CORO1A, CORO2B, COX15, COXFA4L2, CPAP, CPS1, CPSF1, CPTP, CRABP2, CRACD, CREBBP, CRLF1, CROT, CRTC2, CRYBA1, CRYGN, CSF2, CSGALNACT2, CSK, CSNK2A2, CSTA, CSTB, CT45A3, CT45A5, CT45A6, CTNNBIP1, CTPS2, CTR9, CTSG, CTSL, CTSW, CTSZ, CTTN, CUL3, CUL9, CXCL1, CXCL2, CXCL5, CXCL8, CXCR3, CXCR4, CXCR6, CXorf65, CYB5B, CYFIP1, CYFIP2, CYP19A1, CYP27B1, CYP2C18, CYP2E1, CYP4F12, CYP4F22, CYP4X1, CYTH3, CYYR1, DACT1, DAD1, DAP3, DBI, DBN1, DCAF13, DCAF4, DCAF7, DCBLD1, DCBLD2, DCHS2, DCTN2, DCUN1D3, DDC, DDIT4, DDX19A, DDX39A, DDX3Y, DEF6, DEFA1, DEFB1, DEK, DENND1C, DENND2D, DENND3, DERL1, DHCR7, DHRS1, DHRS7, DHRS9, DHX16, DHX9, DISC1, DKK1, DKK3, DLAT, DLG3, DMAC2, DMC1, DMRT1, DMRTB1, DNA2, DNAH14, DNAH9, DNAJB12, DNAJC12, DNAJC18, DNAJC25-GNG10, DNAL1, DNASE1L1, DNM2, DNMT1, DNTTIP1, DOC2B, DOCK6, DOK4, DOLK, DRP2, DSC2, DSCAM, DSCC1, DSE, DSG1, DSG2, DSG3, DSN1, DTHD1, DTL, DTNBP1, DUOX1, DUOX2, DUOXA1, DUSP10, DUSP16, DUSP18, DUSP3, DYNC1H1, DYNC1I2, DYNC2I2, DYNLL1, DYNLT5, DZIP1, E2F2, E2F8, ECHDC2, ECM1, EEF1D, EFCAB13, EFNA1, EFNA3, EFNB2, EFR3B, EHBP1, EHD2, EHF, EI24, EIF1AD, EIF3E, EIF4A2, EIF4E2, EIF5A2, ELF3, ELFN2, ELOVL1, EMC1, EMC7, EMC8, EME1, EML4, ENC1, ENDOD1, ENDOU, ENO1, ENPEP, ENPP6, ENTREP1, ENTREP3, EPC1, EPCAM, EPHB2, EPHB3, EPHX2, EPHX3, EPHX4, EPS8, EPS8L1, EPYC, EQTN, ERBB3, EREG, ERMN, ERRFI1, ESD, ESYT3, ETHE1, ETV5, EVA1A, EVA1C, EVPL, EXO1, EXO5, EXOSC6, EXPH5, EXT2, EZH2, F2RL1, FADD, FADS3, FAF2, FAH, FAHD1, FAHD2A, FAM107A, FAM117A, FAM135A, FAM161A, FAM177A1, FAM184A, FAM216A, FAM234B, FAM3B, FAM3D, FAM43A, FAM47E-STBD1, FAM53B, FANCB, FANCD2, FANCI, FAP, FBLIM1, FBLN7, FBXL17, FBXL20, FBXO5, FBXW7, FCGR2A, FCMR, FCRL1, FCRL3, FCRLA, FEN1, FERMT2, FEZ1, FFAR2, FGA, FGB, FGD3, FGF9, FGFBP1, FHDC1, FHL2, FIGN, FIGNL1, FIRRM, FITM2, FJX1, FKBP14, FLG, FLG2, FLNA, FLOT1, FLT3, FMO1, FN1, FNDC3B, FOSL1, FOXA2, FOXL1, FOXN1, FOXP2, FOXRED2, FRMD5, FSTL3, FTH1, FUBP1, FUCA1, FUT2, FUT3, FUT8, FXR1, FXYD5, FZD2, FZD3, GABARAPL1, GABRR3, GADD45B, GALM, GALNT1, GALNT14, GALNT2, GANAB, GANC, GAPDH, GAPT, GARS1, GATA6, GATB, GATM, GCHFR, GCSAM, GDF11, GDI1, GDPD2, GDPD3, GFOD2, GFPT2, GFY, GGA2, GGCX, GGT6, GH1, GHRL, GIMAP1, GIMAP7, GINM1, GJC1, GLRX5, GLS2, GLTP, GMNN, GNA12, GNA13, GNB5, GNG10, GNPDA1, GON4L, GOPC, GORAB, GPN2, GPR135, GPR15LG, GPR171, GPR18, GPR180, GPR50, GPX4, GRAMD1A, GRAMD1C, GRAMD4, GRAPL, GRB10, GRB14, GRHL1, GRHL3, GRINA, GRPEL2, GSKIP, GSTA4, GSTO1, GTF2F2, GTF3C5, GTSE1, GTSF1L, GUSB, GYS1, GZMB, GZMM, H1-5, H2BC10, HACD1, HAL, HAPSTR1, HAUS2, HAUS5, HAUS8, HAVCR2, HBQ1, HCFC2, HDAC9, HDIP1, HEATR3, HELZ, HEMK2, HERC5, HES5, HHEX, HIBADH, HIGD1A, HIRA, HLF, HLTF, HLX, HMBOX1, HMBS, HMCES, HMGB2, HMGCR, HMGN3, HMGXB3, HMMR, HMOX2, HNRNPA2B1, HOOK1, HOOK3, HOPX, HOXA1, HOXA10, HOXA11, HPRT1, HPS3, HRAS, HSD17B12, HSF1, HSFY2, HSP90AA1, HSPA4L, HSPA5, HSPA6, HSPA8, HSPH1, HTR2C, HUS1, HVCN1, HYAL1, HYI, IBSP, ICAM3, ID2, IDE, IER3, IFFO2, IFT70A, IGF1R, IGF2BP2, IKBIP, IKBKB, IKZF1, IKZF3, IL16, IL17RB, IL1RAP, IL1RN, IL20RA, IL22RA1, IL27RA, IL2RG, IL34, IL36B, IL36G, IL36RN, IL4I1, IL6, IL7R, ILF2, INAFM2, ING1, INHBA, INHBB, INPP1, INPP4B, INPP5D, INPP5E, INSC, INSIG2, INTS10, INVS, IRF8, IRS1, IRS2, ISCA2, ISCU, ISOC1, ITGA3, ITGA5, ITGAL, ITGB6, ITGB7, ITK, ITM2A, ITSN2, IVL, IVNS1ABP, JAK3, JCAD, JKAMP, JUP, KANK4, KATNAL1, KAZN, KCNE4, KCNF1, KCNG1, KCNJ15, KCNK6, KCNRG, KCNS1, KCTD1, KCTD9, KDELR1, KDELR2, KDM2B, KDM5D, KDR, KIAA1217, KIAA1549, KIF11, KIF15, KIF1C, KIF27, KIF2C, KIF4A, KIF5B, KIF7, KIFBP, KIFC1, KL, KLF17, KLF7, KLHL1, KLHL24, KLHL25, KLHL7, KLK10, KLK11, KLK12, KLK13, KLK14, KLK6, KLK7, KLK8, KLK9, KLRB1, KNTC1, KREMEN1, KREMEN2, KRT10, KRT16, KRT2, KRT23, KRT24, KRT6B, KRT75, KRT78, KRT80, KRTAP20-2, KRTDAP, KYAT3, L1CAM, L3HYPDH, L3MBTL3, LAD1, LAGE3, LAMB3, LAMC1, LAPTM5, LARP6, LAS1L, LASP1, LAT, LBR, LCE2B, LCE3D, LCK, LCLAT1, LEAP2, LETM2, LGALS1, LGALS2, LGALSL, LGI2, LGR4, LIF, LIG1, LIN9, LIPE, LIPG, LLGL2, LMLN, LMO4, LORICRIN, LOXL2, LPAR6, LPXN, LRP12, LRRC8B, LRRC8D, LRRTM4, LSM2, LSS, LTB, LTB4R2, LTO1, LY6G6C, LY86, LY9, LYPD3, LYPD5, LYRM1, M6PR, MAFB, MAGEA4, MAGEB3, MAGEF1, MAL2, MANF, MANSC1, MAP10, MAP2K1, MAP2K4, MAP2K7, MAP3K15, MAP3K5, MAP3K6, MAP4K1, MAP4K5, MAP7D1, MAP7D3, MAPK1, MAPK3, MAPK7, MAPKBP1, MARCHF10, MARCHF2, MARVELD1, MASP1, MAST4, MATN3, MB21D2, MBD1, MCAM, MCEMP1, MCM3, MCM6, MCM7, MCM8, MCTS1, MDC1, MDFIC, MED1, MED27, MED30, MED8, MEI1, MEIS1, MERTK, METRNL, METTL5, MFSD2A, MICAL2, MINPP1, MKI67, MKNK2, MKRN3, MMD, MME, MMP11, MMP14, MNAT1, MND1, MNMIP1, MORF4L2, MORN4, MPDZ, MPHOSPH9, MPLKIP, MPZL2, MREG, MRGBP, MRPL10, MRPL34, MS4A1, MS4A2, MSANTD3, MSC, MSH6, MSMO1, MSRB2, MT1F, MT2A, MTCH2, MTF1, MTHFD2, MTHFR, MTHFS, MTMR2, MTMR4, MTRFR, MTUS1, MUL1, MVK, MXD1, MYBL1, MYCBP2, MYD88, MYH10, MYH11, MYO1B, MYO1H, MYO5B, N4BP2L1, NAA10, NAA20, NAGK, NALCN, NAPA, NAT10, NBAS, NCALD, NCCRP1, NCK1, NCKAP5L, NDFIP1, NDUFAF1, NDUFC1, NEBL, NECAP1, NECAP2, NEDD4, NEDD8, NEDD9, NEK2, NEK6, NEK7, NELL2, NEMP1, NEU1, NEU2, NEXMIF, NFE2L3, NFIA, NFIL3, NFKB2, NFKBIE, NFU1, NGDN, NGRN, NHLRC3, NIBAN3, NID1, NKTR, NKX2-3, NKX2-8, NLGN4X, NLRC3, NLRP1, NLRX1, NMD3, NMT1, NNMT, NOB1, NOG, NOL10, NOL3, NONO, NOSTRIN, NPEPPS, NPM3, NR0B1, NR1D2, NSG1, NSL1, NSMCE2, NSMCE4A, NT5C2, NT5E, NTAQ1, NTM, NTMT1, NUBPL, NUCKS1, NUDCD1, NUDT11, NUF2, NUFIP1, NUMB, NUP214, NUP85, NUSAP1, NXF3, NXNL2, OAF, OGFRL1, OLFM1, OLR1, OPTN, OR4A16, ORMDL2, OSGIN2, OSR2, OST4, OTOGL, OTUD7A, P2RX4, P2RY1, P2RY10, P2RY14, P2RY2, P2RY6, P4HA1, P4HA2, PABPC3, PABPN1, PAH, PAK3, PALMD, PALS2, PAOX, PAPPA, PARN, PARP15, PARVA, PARVB, PASK, PBX4, PCDH1, PCDH9, PCGF2, PCLO, PCM1, PCMT1, PCSK5, PCSK6, PCTP, PCYOX1, PCYT1A, PDE3B, PDE6B, PDE6D, PDGFA, PDGFB, PDGFC, PDIA5, PDIK1L, PDK1, PDLIM2, PDLIM5, PDZK1IP1, PEAR1, PELI2, PER3, PEX11A, PEX39, PFKFB2, PFKM, PFKP, PFN2, PGAP2, PGK1, PGM2, PGRMC1, PHACTR4, PHB1, PHF1, PHF3, PHIP, PHKA2, PHYH, PHYHD1, PI3, PIGN, PIGT, PIK3C2B, PIK3IP1, PIK3R3, PITPNM3, PITRM1, PITX1, PKMYT1, PKP1, PKP3, PLA2G10, PLA2G15, PLA2G2D, PLA2G3, PLA2G4A, PLA2G4F, PLAC8, PLAU, PLAUR, PLBD1, PLCD1, PLCD3, PLCD4, PLCXD1, PLEK2, PLEKHA7, PLEKHM1, PLIN3, PLK4, PLLP, PLOD1, PLOD2, PLOD3, PLPPR2, PLSCR4, PLXNA2, PLXNB1, PMEPA1, PMM2, PNMA1, PNN, PNPLA1, POC1A, POGLUT2, POLA1, POLD2, POLG2, POLQ, POLR1D, POLR1F, POLR2D, POLR3GL, POMP, POMT2, POPDC3, POSTN, POTEF, POTEI, POU2F2, POU6F2, PPARGC1B, PPFIA1, PPFIBP2, PPIC, PPIF, PPIP5K2, PPL, PPM1K, PPME1, PPP1R14C, PPP1R16B, PPP2CB, PPP4R4, PRAME, PRDM15, PRDX2, PRKAB2, PRKAR2A, PRKCA, PRKCH, PROCR, PRODH, PRPS1, PRR11, PRR5L, PRRG1, PRSS12, PRSS23, PRSS27, PRTN3, PRUNE1, PSAP, PSD4, PSEN2, PSMA6, PSMB4, PSMC1, PSMC3IP, PSMD2, PSORS1C2, PSRC1, PTCHD1, PTCHD4, PTDSS1, PTGES3L-AARSD1, PTGS2, PTH2, PTK6, PTMA, PTPDC1, PTPN13, PTPN22, PTPN7, PTPRCAP, PTPRR, PTPRZ1, PTS, PTTG1, PTX3, PUF60, PUS3, PVR, PVRIG, PWP1, PXDC1, PXN, PXYLP1, PYGL, PYHIN1, QARS1, QPCT, QSOX1, RAB10, RAB11A, RAB11B, RAB11FIP1, RAB18, RAB1A, RAB25, RAB27B, RAB33A, RAB37, RAC2, RAD21, RAD51, RAD51AP1, RAD51D, RAD54L, RAET1E, RAI14, RANBP9, RAPGEF3, RAPGEFL1, RARA, RASAL1, RASAL3, RASD2, RASGEF1B, RASGRF1, RASIP1, RASSF5, RBBP4, RBBP9, RBL1, RBM15, RBM47, RBM6, RBM8A, RBMS2, RBMX, RBMX2, RDH11, RDH12, RDX, REEP1, RELCH, RELT, REPIN1, REXO2, RFC4, RFC5, RFX5, RGS13, RGS16, RGS4, RHEBL1, RHNO1, RHOXF2, RHPN2, RIC8B, RILPL1, RIMBP2, RIMS2, RIMS3, RLIG1, RMI2, RMND5B, RNASEH2A, RND3, RNF11, RNF121, RNF141, RNF166, RNF207, RNF212, RNF214, RNF24, RNF32, RNF39, RNH1, RORB, RPA2, RPA3, RPF2, RPL12, RPL36A, RPL39, RPN1, RPS6KA4, RPS6KB2, RPTN, RRAS2, RSU1, RTF2, RTL1, RTL3, RTL8C, RTN4, RTN4R, RUFY3, RUNX3, RUSF1, S100A10, S100A11, S100A12, S100A16, S100A4, S100A7, SACK1C, SACK1E, SACS, SALL1, SAMD4A, SARS1, SART1, SASH1, SASH3, SATB2, SBF1, SBSN, SC5D, SCARB1, SCEL, SCG5, SCML2, SCML4, SCN10A, SCN4B, SCNN1A, SCNN1B, SCP2, SCPEP1, SDCBP, SDK1, SDR9C7, SDSL, SEC11A, SEC14L2, SELPLG, SEMA3C, SEMA4A, SEMA4D, SEMA6B, SENP7, SEPTIN1, SERINC3, SERINC5, SERPINA3, SERPINB13, SERPINB2, SERPINB3, SERPINB4, SERPINB7, SERPINB8, SERPINE1, SERPINH1, SESN3, SETD3, SETD7, SF3B2, SFXN3, SGCB, SGCE, SGSM2, SH2D1A, SH2D3C, SH2D4A, SH3D19, SH3GL1, SH3KBP1, SHANK2, SHC1, SHCBP1, SHMT1, SIAE, SIGLEC6, SIK3, SIPA1, SIRPG, SIT1, SLAMF1, SLAMF6, SLC12A1, SLC12A6, SLC12A8, SLC15A4, SLC16A3, SLC16A5, SLC16A9, SLC20A1, SLC20A2, SLC24A3, SLC25A10, SLC25A19, SLC25A23, SLC25A29, SLC25A36, SLC25A39, SLC25A45, SLC26A6, SLC26A9, SLC2A3, SLC2A6, SLC2A9, SLC35D2, SLC35E2B, SLC35F6, SLC38A6, SLC38A7, SLC39A2, SLC39A3, SLC41A1, SLC41A2, SLC44A2, SLC46A3, SLC47A2, SLC48A1, SLC4A3, SLC52A3, SLC5A1, SLC5A12, SLC61A1, SLC6A15, SLC7A6OS, SLC9A7, SLF2, SLK, SLPI, SLURP1, SMAP2, SMARCA1, SMC1B, SMC4, SMG9, SMIM14, SMPDL3A, SMS, SMURF2, SNAI2, SNAP47, SNAP91, SNAPC1, SNRK, SNW1, SNX20, SNX24, SNX33, SOAT1, SOCS6, SOX21, SOX4, SPAG5, SPATA20, SPATS2L, SPC24, SPC25, SPINK4, SPINK5, SPINK6, SPINK7, SPNS2, SPNS3, SPOCK1, SPOCK2, SPRR1A, SPRR1B, SPRR2A, SPRR2D, SPRR2G, SPRR3, SPRY4, SPRYD3, SPTLC3, SQSTM1, SREK1, SRPRB, SRPX, SRPX2, SRSF12, SRSF8, SSB, SSH2, SSR3, ST13, ST6GALNAC1, ST6GALNAC5, STAC, STAG3, STAM, STAMBP, STAMBPL1, STAP1, STAP2, STARD3NL, STAT5A, STC1, STC2, STEAP3, STIM1, STIP1, STX12, STX18, STX19, STX1A, STX2, STX3, STXBP5, SUCLA2, SULT2B1, SUPT3H, SUSD1, SUZ12, SVIP, SYCP2, SYK, SYNDIG1, SYNJ2BP, SYT1, SYT12, TACC3, TAF1A, TAFA5, TAGLN, TAX1BP1, TBC1D10C, TBC1D2, TBC1D24, TBC1D31, TBL2, TBX1, TBX3, TCEA3, TCEAL3, TCEAL4, TCEAL8, TCF7, TCHP, TCP11, TCP11L1, TDG, TES, TESK2, TEX101, TEX19, TFPI2, TGFBI, TGFBR3, TGIF2, TGM1, TGM2, TGM3, TGM5, TGOLN2, THBS1, TIA1, TIAM1, TIFA, TIFAB, TIGD6, TIGD7, TIMD4, TIMELESS, TIMM10B, TIMM8B, TIMP1, TINAGL1, TJAP1, TJP2, TJP3, TK1, TLCD5, TLR10, TLR2, TLR5, TLX3, TMBIM1, TMC6, TMC7, TMC8, TMCO1, TMED4, TMED7-TICAM2, TMED9, TMEM117, TMEM126A, TMEM144, TMEM154, TMEM163, TMEM170A, TMEM177, TMEM179B, TMEM181, TMEM185B, TMEM215, TMEM26, TMEM40, TMEM42, TMEM45A, TMEM45B, TMEM79, TMEM80, TMEM9, TMEM92, TMEM97, TMLHE, TMOD3, TMPRSS11D, TMPRSS11E, TMPRSS13, TMPRSS2, TMSB4Y, TNFAIP6, TNFRSF12A, TOM1L2, TOMM34, TONSL, TOP1MT, TOP2A, TOP2B, TOR1A, TOR4A, TP53INP1, TP73, TPCN2, TPD52L2, TPRG1, TPSAB1, TPST1, TRAF1, TRAF3IP3, TRAK2, TRAPPC6A, TREM1, TRIB3, TRIM29, TRIM32, TRIM52, TRIM59, TRIM62, TRIM7, TRIML2, TROAP, TRPC1, TRPC4, TRPM4, TSC22D2, TSHZ1, TSLIG2, TSLIG3A, TSPAN5, TSPO, TTC14, TTC24, TTC39A, TTC7B, TTC8, TTC9, TTF1, TTPAL, TUBA1B, TUBA4A, TUBB2A, TXK, TXNIP, TYMS, TYW2, UAP1, UBA3, UBALD2, UBASH3A, UBE2C, UBE2F, UBE2T, UBE2Z, UBXN8, UCP2, UFM1, UGGT1, UGGT2, UHRF1, UHRF2, UIMC1, ULK3, UNC13B, UNC93B1, UPF3B, UPK2, UPP1, USH2A, USP10, USP11, USP12, USP2, USP4, USP54, USP6NL, UTP14A, UTP23, UTP6, UTY, VAPB, VAT1L, VAV1, VAV2, VCL, VEGFC, VIPR1, VRK1, VSIG10L, VSNL1, VWCE, WASF2, WDFY4, WDR54, WDR83, WDTC1, WFDC12, WFDC5, WLS, WNK3, WNT2, WNT4, WNT7A, WT1, WWC2, XAB2, XKR4, XPR1, XYLT2, YARS2, YEATS2, YIPF4, YIPF5, YIPF6, YME1L1, YWHAG, ZAP70, ZBTB10, ZBTB18, ZBTB7C, ZC3H12C, ZC3H12D, ZDHHC16, ZDHHC9, ZFP14, ZFP3, ZFY, ZFYVE21, ZGRF1, ZHX3, ZMAT1, ZMAT2, ZMAT5, ZNF101, ZNF114, ZNF12, ZNF134, ZNF180, ZNF182, ZNF185, ZNF20, ZNF233, ZNF251, ZNF266, ZNF281, ZNF365, ZNF410, ZNF414, ZNF426, ZNF484, ZNF519, ZNF541, ZNF550, ZNF558, ZNF561, ZNF589, ZNF594, ZNF644, ZNF672, ZNF697, ZNF700, ZNF750, ZNF770, ZNF775, ZNF81, ZNF823, ZNF830, ZNF831, ZNHIT3, ZP1, ZPR1, ZRANB3, ZSWIM2, ZW10, ZWINT
